Gene lists read by software from the paper's tables and supplementary files (Rummagene). Names were converted to human gene symbols, whatever the organism studied; row order is not kept.

Genes (10): PAX2, MITF, CRX, GAPDH, SIX3, SOX1, RAX, VSX2, POU5F1, PAX6
Column: pone.0054552.s010.docx-0-Gene
Caption: 55°C–30 s, extension 72°C–60 s for 35 cycles. The primers used are available in **Table S2**  List of primers used for RT-PCR and in situ hybridization. (DOCX)  Click here for additional data file

Paper: PMC3554725
